Paper: PMC7854659 (part 2 of 2)
Gene lists read by software from the paper's tables and supplementary files (Rummagene). Names were converted to human gene symbols, whatever the organism studied; row order is not kept.

Column: 41598_2021_82156_MOESM2_ESM.xlsx-Tab7-Unnamed_1
Caption: of sequencing throughput and mapping rates per sample and tissue is reported in Tables **S1**  Supplementary Table
Genes (184): SNAI2 PBX3 RAPSN NFYB SP5 CELF3 TBX15 MAP1B RIMS2 L1CAM PIAS4 TNNC2 IRF6 TNNT2 JSRP1 MYL7 CNTN2 ZBTB33 MAPK8IP2 MYOG TMEM132C MYL6B PLPPR2 TGIF1 HSF2 HIC2 TNNT3 MSX1 CDH15 MYSM1 SREBF1 CDKN1A TNNT1 ZGPAT ALX3 GNAO1 KCNE5 DNER GON4L MEIS2 PRR5 ZNF521 HSPA12A ETS2 GAP43 VAT1L RCOR3 SPOCK2 CSRP3 CNTN1 DZIP1 KRT8 MOXD1 EDNRA SMPX SMAD4 MZF1 NEFM KRT17 THBS2 HIF1A THRA EBF1 SYT5 BATF2 FGF13 REST ZNF219 KIF1A DNAJC6 SCN7A GATAD2A HSPB2 MAST1 ZNF639 NEFL TEAD2 SRPK3 TAC1 ISLR2 ZNF268 MYL4 PRPH ARHGAP36 HOXD13 DPYSL3 COL17A1 KRT15 TUBB3 NCAN CHRNG FZD10 RELB BACH2 NR3C1 TAX1BP1 ZXDC ADAMTSL4 CKM NR1D2 FOXO6 TCF25 KERA SYP TNNI1 ACTA1 MEOX2 IRF3 MYL9 GATA6 ZNF786 HOXA10 CLASP2 ASB2 PCSK1N ZNF527 FREM1 TFAP2B KRT4 APCDD1 CCN3 KIF5A REPIN1 ELK3 RFX7 STMN4 MYL11 MYBPH ETV3 ZNF500 INA NDRG4 ABCA2 MGA CD47 PRDM5 RTN1 HBP1 HES2 CASQ2 ZBTB35 SYNGR3 KIF5C TNNI2 ZNF326 PRR32 PTPRR E2F4 STMN2 TNNC1 COX6A2 KRT5 IRX6 ZNF507 TBX6 ZNF277 MYBL1 ENO2 NR1H3 ADCYAP1 CORO2A BCL6B ZNF367 ARID2 MSX2 ZBTB21 RAB6B PLXNA4 CKB MAPT BHLHE41 ZNF444 KRT19 P2RX3 ADAM11 EEF1A2 MAPK10 ZNF641 PITX3 AP3B2 SLC2A4RG GABBR2 ZNF341 HINFP

Column: 41598_2021_82156_MOESM4_ESM.xlsx-Tab2-Unnamed_1
Caption: and mapping rates per sample and tissue is reported in Tables S1, S2, and **S3**  Supplementary Table
Genes (178): PHYKPL RFXANK ECM1 F10 CCHCR1 PLCD1 CCDC159 TREX1 MFAP2 RCE1 HDAC10 CAMSAP3 BGLAP TBC1D10C F11 DHRS7B NHERF2 SEPTIN4 GP1BB GMPPA AGER RRP1B FARP2 NME4 EVL INHBE CFAP119 PKN1 ELF3 WFDC2 RBMX2 RAD52 ASPSCR1 TCEA3 IFITM5 AK1 PLEKHG6 CFD NTN5 TNNT3 RCN1 PORCN SREK1 DTNB RABEP2 NMRAL1 IL17RC CCDC107 PALM3 DDX41 CXXC1 LIN7B NXF1 LSP1 TNFRSF4 MYCBPAP CARD11 SOX15 CCER2 MOSPD3 C4A LY6G5B TIMP1 FAM193B NDUFS8 FYRD1 SLC75A1 ABCA3 CPA1 SLC67A1 CYB561A3 FCER1G CARS2 E4F1 PUS1 ENTPD8 FAAH MYL4 THOC2 SNRNP70 RABL6 CIZ1 CAPN11 TMC4 GPS2 SLC38A3 PQBP1 RSPH10B IFFO1 PLVAP TCAP CEP131 FAM229A CDC42EP5 SMTN NUPR1 HSD17B14 PRR22 RHBDD3 PRR14 NR1H2 IGSF8 MLXIPL F7 SMPD2 PTPRCAP G6PC3 KEL SLC51B CASKIN2 DHRS11 ZNF414 CORO6 CYP8B1 PKN3 MTFP1 MICALL2 GLUD1 DNM1 PNPLA6 CCRL2 KRTCAP2 SUSD2 WNK4 TMEM88 YBX2 PLIN5 CNOT12 NAPA MZT2B USE1 TREM2 AKAP8L CD74 HSF4 ASCC2 MAN2B1 XRCC3 CD8B CROCC NOP2 TONSL PPIL2 MRPL40 FBXW5 WDR97 CIAO3 OXT LTBR DCP1B QRICH2 CAPN8 TPRA1 CLASRP SLC16A11 PRR5 DEDD2 GGT5 ACTG2 SUGP1 PTPN7 YJU2B GDPD2 PPP1R35 ALG3 GBA3 CIRSR SCNM1 CDC42EP1 SLC10A5 MAP1LC3A NDUFAF3 CMTM7 BAIAP2L2 VEGFB H2BC21 MEI1 APOC3

Column: 41598_2021_82156_MOESM4_ESM.xlsx-Tab3-Unnamed_1
Caption: and mapping rates per sample and tissue is reported in Tables S1, S2, and **S3**  Supplementary Table
Genes (269): GYPB F12 PROZ TRIM10 MASP2 TDO2 PLA2G12B GC S100A8 SGK2 ART4 ITIH3 SPIC LRG1 SLC5A4 FTCD APOA4 RHAG TMPRSS4 SLC23A1 AGT ATP8B3 B3GNT8 GLB1L3 CIDEC GATA1 IL12RB1 ANGPTL3 NAALADL1 HSD3B1 TMEM184A OXT ADTRP ABCA4 UPB1 CD300H MAP3K15 TREML2 CD27 SERPINB6 ICAM5 MLXIPL FGG MARCO DUOX2 FXYD4 CCR3 MT2A ALDH1L1 OTC NR1H4 FGA P2RX1 C8A HPN UGT1A1 S100G ASGR1 OXER1 F10 AGXT HRG GDF2 SLC2A2 RBP5 ETNPPL LY6G6D SLC17A1 CYP8B1 GYPA HNF1B SEC14L4 CYP11A1 RAD21L1 TSKS GRAP2 SLC22A14 PRODH2 A1BG TREML1 SLFN14 ENTPD8 MPL SLC17A3 FMO3 KYNU MIOX PBLD GBP4 NUPR1 HAAO ANKRD35 INHBE TMEM140 TMEM150B ASGR2 CPN2 HKDC1 SLCO1B3 OSM SLC17A2 PGLYRP2 CPS1 CD209 H2BC11 HPD VTN IKZF1 IGSF23 SPMAP2 CD22 APOC4 MPO S100A12 HOGA1 SERPINA6 TREH SLC10A1 CTRC IL20RA ERLN GJB1 RETN IGFBP1 URAD ITIH2 IDO2 STAP1 SOAT2 ALDH8A1 SLC67A1 ICAM4 SLC5A9 ASCL2 C8B CDH16 TOP1MT LIPC KCNN4 ACE2 MT1A AGXT2 MCOLN2 LCN2 GYS2 GCGR TUBB1 GSTA2 ACMSD C5 AQP8 STAB2 ACSM3 KNG1 TM4SF4 KLKB1 AOC1 GLTPD2 SPN F2RL3 GATA5 KMO ROS1 APOC3 F9 CLEC1B FCGR2A CPB2 NAGS DPYS AADAC GIPC2 IGSF5 HNF4A AGMAT KLB BHMT HPX HAL CHST13 SLC22A9 TMEM72 SPP2 DAO F11 SPTA1 HAO2 CYP4F2 GOLT1A SLC23A3 FETUB AFM C1QTNF12 HABP2 PLG BLK HAMP ADM2 KEL SPDYC RAB17 FABP1 ACSM5 AKR1D1 SLC22A7 GP9 GP1BA CCL16 IYD CCDC42 HGD LECT2 CAMP PIK3C2G SULT1C4 LBP GIMAP4 CLDN4 HMGCS2 GFI1B GLYAT TRIM58 PTPN7 TBX10 HNF1A KLF1 CHIA CLEC4F GSTA1 MT1E SSX5 LY6G6F F5 PLA2G1B RGS18 HP SMCO3 GATA4 CABP2 ABCC2 PRSS57 PFKFB1 ITIH1 SERPINF2 HSD17B2 GBP6 APOC2 CCRL2 MS4A7 TMPRSS6 CAPN8 SERPINA10 TM4SF5 FOXA3 F13B SLC51B APOA2 VNN1 SFTPB S100A9 SERPINA11 SERPINA7 CYP4A11 MGAM APOB ARG1 SERPIND1 F7 APOH

Column: 41598_2021_82156_MOESM4_ESM.xlsx-Tab5-Unnamed_1
Caption: and mapping rates per sample and tissue is reported in Tables S1, S2, and **S3**  Supplementary Table
Genes (120): PPARA LBX2 NPAS1 BMAL1 ISL2 RARB ZNF713 HOXC11 TCF7 HSF1 HEYL PRDM16 ZNF503 ARID3B NR4A3 ZNF384 ZNF317 NFE2L3 SREBF2 ZBTB32 ZKSCAN2 RFX5 TSHZ1 ZNF484 PITX3 ZFP36 ZNF467 FOXA3 CENPS MYT1 SOX6 DLX3 SNAI1 ZNF622 IRF8 CSRNP1 TP53 BRD2 MBD1 YBX2 ZNF446 NRF1 IRF2 ZNF276 TSHZ2 CNBP YBX3 NR4A1 HSF2 JDP2 FOXS1 WDHD1 KLF11 TBX6 THRB HOXA4 PAX8 GRHL1 ZNF175 ZNF385B NKX2-2 DACH1 ZSCAN29 E2F7 ERG HOXD4 ZNF184 RXRG ZBTB47 ZNF420 HES4 ZFP69 ZNF19 KHSRP PHOX2A ZBTB7C TCF7L1 DBX2 PBX4 THAP11 NFIC MAEL ETV1 VDR EBF4 STAT5A LTF NR2F2 MEF2D ZNF75D FOXN3 TBX2 ZHX1 FOXB2 HMGB2 ZNF383 NFIA MYRF ZBTB16 NKX2-1 ZNF639 ZNF84 CIC ZNF516 NR5A1 ZIC2 GON4L ARNT ZNF419 ETV6 LHX6 CREB3L3 ZNF394 NOBOX HSF5 ZNF454 ZNF697 PATZ1 SSRP1 KLF12

Column: 41598_2021_82156_MOESM4_ESM.xlsx-Tab6-Unnamed_2
Caption: and mapping rates per sample and tissue is reported in Tables S1, S2, and **S3**  Supplementary Table
Genes (1217): KCNQ1 ERG28 ARHGEF7 RAB11B SNX8 PHOSPHO1 ARHGAP12 COBLL1 SAP130 XAB2 RAB15 TRMU FETUB PNMA1 ARHGAP39 ACKR5 DCLRE1C AGBL3 TOX3 MCAT TBC1D31 AMOTL2 CBLC RPRD1B PLOD2 KLHL2 OSBPL10 VRK3 PSPH REEP1 C2 N4BP2L1 BRIP1 IDH3A SLC16A13 TTLL12 TRNAU1AP PRPF19 PIP4P1 LY96 RAB11FIP3 SLC25A11 TIMP2 MDP1 BNIP1 ING2 SYNGAP1 WDR45B RUNX2 PRSS57 MAU2 PDCD6IP ADSS2 GMPPA ASB12 NTHL1 GATD3 NUDCD3 HEXB ACBD7 FGF2 CCDC142 KIAA0586 TMEM45B DCPH1 CEP170B ZFAND5 BCL3 DHPS HPDL TPCN2 ORC6 UBE2D4 CLPB TBC1D24 ZMYND19 UBR2 CCP110 SUPT6H KMT5B HEXA NR4A1 B3GAT3 EPS15L1 TMX2 SETD5 NDUFA3 SYCE2 NCOR1 NOC2L MCM3 VTN MAP3K6 COPS4 ATP8A1 OXLD1 ZDHHC4 MTA2 CPT1C SH3KBP1 PLEKHG1 SPOCK2 ZNRF2 SYNJ1 ABCB4 COL6A1 ZNF622 DACT2 C1QTNF5 HDLBP TMOD4 TAT COXFA4L2 CMC2 ASCC2 CHIA COL11A2 RBM34 TGFB1 CHD6 TARDBP GADD45A ZNF800 GLMP MYO6 RBP5 SLC27A6 PYGB ATG5 CORO2B SUN2 CC2D1A CDC50A ARL14EP USP4 TRIM58 SEC11C PERP HYAL1 COL16A1 CYBC1 MINDY2 TOMM40L PEBP1 RAB6A ITPR1 SPEN SDC3 TUT1 PIK3CA SRBD1 ESF1 CCDC88B PNRC1 GLYR1 NFX1 SRSF7 PI4KA SFXN4 LARGE1 AARSD1 EPHA1 QARS1 FNBP1L LRRC20 NUCKS1 MTG2 BRCA2 PNKD CCDC30 FAF1 GBA1 NPHP1 DZIP3 SEMA6D TTR FDPS UBE2G1 NME1 PRPF4 ZNF777 RFX7 DARS2 ARFGEF1 TMEM208 TOR1B CLCN5 FBLN2 ANXA4 TMEM229B ZFX SEMA4G PLEKHB2 ADRM1 GALNT2 NSFL1C FAM89B ADSL ELOVL2 IMMP2L B3GNT9 SAYSD1 URB1 H3-3B KMT5A UPF2 ST3GAL4 TMEM35B RPUSD2 SHLD2 CIDEB DDX20 PHLDB1 CYTH2 TSPAN13 LGALS3BP CYP2B6 GTPBP1 SHBG UPF3A HAUS2 TMEM140 ESAM RBM41 SPATS2L EIF2B2 ISOC1 TCF7 PIP4K2C GIPC2 YTHDF2 HBP1 PARD3 TIMMDC1 WDR75 POLA1 CDC42EP3 ZNF565 COQ7 MRPL27 TMEM205 IMP4 ZNF276 INPP4A ABCE1 UBALD2 SAAL1 PARVA CD59 PAAF1 WEE1 PPP2R3C PRCC MARS2 ADAMTS1 NOSIP CADM1 PPP1R16B NDUFA8 NRTN ANAPC4 XPO4 EIF3D WDR59 LIMK2 AMFR FBXW11 UBXN8 BAG3 TMEM50A RSKR P2RX4 DGKQ APCS SNRNP25 FNBP4 BCL7C MAN2B1 ERCC6L PREB ZYX ABHD12 LECT2 MDM4 VWF DDIT4 CDC16 TSC1 ADGRA3 SNX3 THOC6 IL4I1 S100A11 GATA6 ASB7 GSTP1 SREK1IP1 PRPF31 GCLM EFCC1 TULP2 ARFGEF2 HACD4 ELF3 TPST1 USP38 SACS C3 CCN5 TBKBP1 SIPA1 EIF3M PSTPIP1 SPNS2 SUPT20H TAP1 GAK ELF1 WFDC2 MSL3 SACK1F ST7 ETHE1 BAZ1A MCM6 COPS5 ASB8 NT5M EIF2S1 DR1 KANSL1 JPT1 MMAB TXNDC9 TMEM161B S100A16 BOP1 NOAZFP NRM DENND2A CDK17 CDH16 HSPA2 EIF3I SLC2A10 METTL17 KDM4A DNAJA2 SLX1A TMEM223 CTNND1 BCLAF1 MTF2 RAB4B SLC35A5 APOC3 PHF21A LTC4S ZNF532 GYPA AOX1 SPRY1 LIPC SMPD2 SNX19 GLCCI1 SGO1 CERS4 TP53 GJB1 C1QC DNAJC7 SEC14L5 NKG7 KPNA6 PIGL SOCS2 DMXL2 EMILIN1 MYO5C ACOT7 DPM2 RELL1 IMPA1 AP1AR URGCP CENPS WDR74 CAPG NACC1 CBR4 TBC1D13 PCSK4 SYT3 F3 CES2 DOLK TM9SF1 FKBP11 MEGF6 TNS2 XPNPEP2 WDR43 MOB3B CCDC22 MED15 ZNF688 KLHL28 CLHC1 CDK5 RAD21L1 ARHGEF40 KANSL1L LPCAT1 COL8A1 NEK8 MSLN TMEM220 CABYR PHYHD1 MALT1 LCMT1 INTS11 UBE2T PLXNA2 BBS5 CD7 CTNNBL1 SLC22A5 ATF4 WDR70 NDUFA12 SEMA4A UNC13D NAV2 WRAP53 FBXO31 SEPTIN5 LGR5 WDR53 PHC2 SMPDL3A CEP63 NOP2 PRIM1 ARMCX5 PPP1R7 GIPC1 FANCM HIVEP2 AK8 RNF7 IGDCC4 PPA1 RUSC2 F7 ASPSCR1 DBP EFNA4 ACRBP ASF1A SH2D5 IGFBP2 ZNF605 RFC5 ABRACL NKIRAS1 NOP14 CMAS PCSK7 SRSF11 RBM5 NTRK1 BAG2 EXTL2 ULK2 MTIF2 HSF2 P3H3 LIMK1 RPS19BP1 APOLD1 KPNA7 CDH2 RHOA ERF NIT1 ACADL TOMM5 METTL4 GAS2L1 USP30 ATP1B3 MAP2K7 LRSAM1 LAMB3 CCDC28A MTFR2 TFIP11 NUCB1 ZNF311 NAPRT FAM234B RRP9 AP1M1 TPM4 SH3PXD2A BBX CRYZL1 HGS TCEANC2 ACVR1 CTSB PSPC1 FARP1 VIRMA SIDT2 RAB30 ATP8B2 TSN TLE2 LEO1 MRI1 HSP90AA1 ADAMTS3 ATRIP SLC35H1 DIDO1 ATP6V0A2 EMG1 SPAST LY6G6C FAM162A SHTN1 SYTL3 IDO2 METTL26 HPS3 TOR1A PRMT7 BSG EXOSC9 ZNF7 PLXNA3 WDR76 CBX5 RIOK2 ATAD2 MEAK7 FLAD1 CLCC1 HSF2BP RAB22A ZDHHC14 TINAGL1 CUL1 TIMM9 DDX49 RHBDD2 TBC1D12 MCOLN1 CFAP20 SCML1 IMMP1L DYRK3 EIF2D SLC35C1 PLTP GTF2B GOLGA4 RAB40C SRRD IL1R2 SLC35B2 TBX19 TAMM41 RBM14 IGF2 STK31 TTC3 TTLL6 PAM16 MAP3K13 CCNG1 DNAH5 SLC10A5 TDRD3 GPS1 TGDS CCDC107 WDR18 SREBF1 CORO1B TMEM181 CCAR1 ENO3 ASGR2 RSPH10B CMTM7 NOSTRIN MMS19 MAPK8IP3 DCTN3 POLQ NUP85 GIT1 FXYD1 SVOP TMEM42 IGF2BP2 HSPB2 MACO1 OTULINL MFN1 TPK1 USP28 ATP5IF1 F8 PITHD1 SEC61A1 ZNF175 OLFM4 EEIG1 SLC25A23 TMEM256 EFEMP2 TMEM179B SELENON CASP7 KRIT1 PCDHGC3 PSMD1 ENHO CSAD TMEM232 B9D2 TNFRSF18 SF3B1 PTCD3 BOD1L1 TXNL4B TREM2 BICRAL RAD50 NAB2 TTLL10 OSGEPL1 MEMO1 CMTM4 SLTM PSMG1 CDIPT PYGM PEX11B TOPORS PARP10 NQO2 TRIM39 SPOUT1 HAO2 SYNJ2 ARID3B ORC3 LXN MPO RRAS2 ORC4 MTSS2 MIA3 GPBP1L1 IRF6 B4GAT1 ATR TRUB2 CRB1 FBXL2 BCAM STEAP2 CPNE1 TMEM53 SLC16A3 ADORA2B PRDX3 BICRA SLC25A13 VCPKMT TSKS ZNF570 COX14 AJUBA TBC1D30 ACVR2B OIP5 CCNA2 SNAP25 PCGF2 PRDM10 PLIN3 GNL2 FYRD1 ACLY TBCCD1 TSTD2 ATP5F1C HEATR6 HSD11B1 ZBTB18 PEA15 CEP290 TSNAXIP1 ANKRA2 KCNK1 MAGOHB TUBGCP2 APLNR SALL4 XAF1 HINT2 ENY2 PBXIP1 INO80E GALNT18 PIK3CG MTX2 MAPRE3 GTPBP2 APOH WDR87 USP54 TTYH3 ZNF555 RTF1 CYFIP1 KNG1 GPHRA ZNF385B ATP9A SUGT1 ATF5 EDNRA FANCD2 PTPRU WHRN PCNA TRIM24 NR1H3 ADNP MARCO DCAF1 CFAP100 MKRN1 STK17A WNK2 THPO ZNF318 COQ10B TUT4 MED22 TRIM3 RANBP1 TRIB3 MMP19 CD14 GATC APH1A NDUFB5 TAP2 NHERF4 STAP2 BLOC1S4 EI24 SPIN1 FKBP8 IGFBP4 RPP40 TYK2 PCK1 FST CFAP36 CNPY2 PTGER3 IRF2BP2 COLGALT1 TEX30 S100A1 AAR2 TMEM184B MVP EIF1B ECPAS PUS3 TSPAN2 MCEE NFKBIZ VNN1 COL26A1 TNFRSF1A SNF8 KANK1 SLC37A1 GFAP LEPROT STXBP2 STAT6 ZNF567 ZNF787 SUPV3L1 RBL2 CCDC82 NOVA1 TMEM147 MEN1 USE1 MCM8 LCN2 MTHFD1 ALPK2 GLB1 MORN4 JAM3 INHBE RASGRP4 PIGM BRD4 PRKCA MICALL2 BPHL NABP2 ASB11 NR2F1 CAMKK1 CAND2 FGFR3 DNA2 PCGF6 SARDH FMNL3 SLC12A7 PRDM11 PLAA SELENOO MTFR1 FAP PPP1R12B PYROXD2 NTAN1 IFRD1 SPRY2 TRAF3IP2 NKAIN2 HNF4A SF3A3 FASTKD4 CPNE2 SMIM20 TRAPPC3 RPAP1 PIH1D1 SELPLG ZNF280C B3GNT4 SNCG DNAAF11 CYP11A1 COPS3 DPP8 PDE3B CCDC92 TRA2B VPS37C GP1BA SLC44A4 KAT2B ZNF644 SALL1 OPTN IFITM5 GREB1L CUEDC2 HRG KLKB1 SERPINE1 PLAT SLC6A17 DBNDD2 ACTL6B RMC1 SRRT MTERF3 SPPL2A ABI1 SEMA6A PSENEN ENSA STAMBP TAF6L ERCC2 SKP2 NT5DC2 NR2F6 SERPINH1 MTERF4 EXOC4 SLC39A1 KCNMB4 KIFC3 CIAO3 SEPTIN9 PPP1R15A SERTAD1 HPX DOCK10 EPHB2 TBXA2R GJA4 SYAP1 R3HDM4 MTRF1 TSEN15 STAT5B RAB3GAP2 RCE1 F11R UQCRH WNT11 ITCH PES1 PLEKHF1 MAD2L1BP USH1C ODAD1 ZC3H4 PAQR3 RAD21 SYMPK LGALS9 KCNC4 SIRT1 MAP2K6 IRF3 TOB1 HIVEP1 CCDC183 MNS1 FAM171A1 DYRK2 NFKBIB DNAI4 TRMT11 E2F5 DXO JMJD1C DMAP1 MDFI DDX25 RHAG ST3GAL6 EMP2 CEBPE RSAD1 PTGES3 ALDOB SNCB GSTZ1 SHQ1 KRABD3 CENPL JMJD4 CILP2 GPAT3 CCR3 DDR1 DPM1 VEZF1 NCBP2 PDE4DIP NAA40 EXOC7 DAZAP2 CENPB ARHGEF11 STX17 TMED1 ERGIC3 MAGI3 ITGAE LGALS8 RECQL5 BSCL2 UNC93B1 ADAMTS13 DBN1 CDKN2AIP SYCP2 LRRN4 TRIM52 FMNL1 APOE CYTH1 UAP1 USP42 PTBP2 MORF4L2 DDX42 C9 ICA1 SLC25A19 NR1H2 SERPINC1 TRIR PGGHG LENG8 CACNA1G PAFAH1B2 CYB561D2 ARID5A AURKB DSE ANGPTL6 TNC CLK1 EEF1AKMT3 ZNHIT2 SENP2 TF PRMT3 BATF3 SPTAN1 ERI2 LAMB1 GSTT4 MYNN GLRX2 TMEM237 CYLD VPS37A AGPAT3 ECD NFIC DOCK3 F5 ZNRD2 SLC35B3 LPAR2 PTPN7 APOA2 MGARP MRPS25 GRK4 FLT1 MRPL20 NIT2 RAD51AP1 RAB8B POLE WFIKKN1 ORMDL2 ADCY4 NDUFA13 DTNBP1 GDF10 NMI TCERG1 SERPINF1 SAP30L XPO1 ZNF568 TTPAL ZSCAN29 ALKBH1 LARP7 SERPING1 PGAP3 RSPRY1 RAB28 HCFC1R1 ECHDC3 CYB5R4 DKKL1 NDUFAF5 DDX27 LDAF1 MLIP MIS12 INTS6 SHB PMS2 MTMR11 NOL6 PUSL1 TSKU VPS18 LGR4 TMEM267 THOC5 UBA1 DNM1 TRAM2 IGFLR1 SERTAD4 WNK1 SAMTOR PDCD5 DOCK8 PLXNC1 TIMD4 ING5 ASS1 AGTPBP1 PURA CITED2 RPS4Y1 POLR2K TAPBP TBC1D1 MAP1LC3A PCNP TSPAN15 GRTP1 PRR11 CHST14 TSC2 CNBP CDK5RAP2 MATK ASL CDK7 PGM3 SPG7 GAN ZAP70 TMEM11 TPM2 DTWD1 FHAD1 FOS ITIH1 DNASE1L1 KMT2E TBC1D25 NOP9 REPS1 PRKG2 HEYL ZNF350 FHIP2B MARVELD1 ZNF248 AP1G2 ILDR2 TEFM PAXBP1 ITIH2 PDE8A RNASEH2A CBLL1 TPPP2 SMARCE1 MAP6D1 WDR20 ANO10 KIDINS220 SLC9A1 ENPEP TMEM106C CEP192 SCAMP2 KCP KEAP1 ABI3 UBE2B TTLL1 SYT4 TECPR2 MTHFSD SLC7A8 IFRD2 NEK1 TLE1 TDP1 SPG21 HEPACAM TCN2 IQCC CD74 LGALS3 WDR33 TFDP2 CDKN1C FAM184A ATAD5 RIC3 WIPF1 MRPS31 PPM1D ADGRE3 DYNC2I2 LARS2 IDH3G IFT43 WDR83 CCDC159 DYSF ADGRV1 UBA5 RPS6KA1 ZNF419 RPS6KA6 SPG11 INTS10 KRTCAP3 FADS1 FOXK2 CDH24 KLHL5 SLC37A4 ACCS

Column: 41598_2021_82156_MOESM4_ESM.xlsx-Tab6-Unnamed_3
Caption: and mapping rates per sample and tissue is reported in Tables S1, S2, and **S3**  Supplementary Table
Genes (1232): SATB1 NMI ZNF350 FAM53B TEPSIN RALY LZIC SLC2A4 MBOAT7 CHMP5 CD74 TRIR TMED1 FASTKD5 RPL4 MEGF8 MAGEL2 AVPI1 CDKN3 PCIF1 NME1 GGT1 ESS2 SRM SMOC1 NEK8 RUVBL2 CEPT1 REV1 ZNF346 UBR4 CCL26 SMC5 TLCD3A TSEN2 UQCC2 TECPR1 RAD9B RAB21 TCF7 SPG7 ATP6V0D2 EEF1AKMT3 KEAP1 DDAH2 WBP11 HSF2 SMARCD2 RUSC1 INO80E VPS28 LRP1 ZNHIT6 ENY2 MRPL53 NUFIP1 PRADC1 AKTIP AP3S1 HSD17B10 HEXB CCDC28B ZNF579 SACK1F KCNK1 DRAP1 FADS3 SERPINA11 H2BC3 GABPB1 SERPINA1 PDIA4 ENO3 CDC23 GATA6 XPNPEP2 APP LTB4R CCDC3 ANKRD65 NOL7 TCN2 PARP10 BRD4 FGGY FANCE ENDOV SDHAF1 TRIB2 TMEM190 PTN SOX4 MAF1 ZNF639 ZDHHC8 MED12 OTUD3 MED22 LCOR F11R HSF2BP RNF215 MIX23 CHCHD7 N4BP3 ZNF821 SLC25A26 PRMT6 CASP8 DIS3 PLA2G6 FOLR2 EFEMP2 CCNF TFIP11 HERC2 SHISA8 NKPD1 ASTN2 COMMD9 FASTKD3 RBM41 NKG7 F2RL3 XXYLT1 FHL2 FIP1L1 WFDC2 H2AZ2 CPN1 LOXL3 PTPRD ATP8B2 CBR3 QTRT1 TUBGCP5 PAXX SMARCC1 SOBP ATG2A DDX39A LRRC61 INTS10 CILP2 F5 ST14 YIPF2 SIPA1L3 TNFRSF18 ZNF471 PROSER3 SCNM1 RENBP SCN5A KANK1 AKAP17A LIMK1 XAB2 APC ABCB10 IL17RC GLYR1 SMPDL3A GADD45G TBC1D7 TBXA2R CMTM7 ELK1 IMPDH2 KCNQ1 PDCD7 ACVR1B PRR5 C2CD3 MAPK1IP1L FBXL3 SLC16A3 MMP14 MAGI3 ZBTB7A COG7 PIAS1 TRIB3 SORBS2 TXNDC11 ELF1 SLC25A34 SETD9 LMO7 PXDN CD7 COPS3 FBXO46 TMEM33 SEMA6A ELOVL7 ZDHHC13 PRKCZ BRCA1 CPED1 MCM8 ZNF770 EMSY AKIRIN1 UBE2B EIF5B TBL3 TCOF1 F10 MOV10 HSPA12B ZNF239 PDCD4 FAM32A PDGFB DDX5 NPHP1 ITGB3BP TAP1 FBRSL1 CENATAC SDC3 CTSB SAXO6 KDM1B CYB5R1 SLC39A4 THOC5 DAPK3 SAMM50 ZNF283 MT-ND1 PSTPIP1 MSANTD2 GDPD3 WDR43 MT-ND5 TANGO6 H1-4 CEP63 H2AC6 NCOR1 TYW5 PYROXD2 HNF4G RANBP1 SVOP PPA1 HGSNAT SRSF7 CPN2 XPO1 KDM6B TOM1 E2F3 LIN52 CPA5 AHNAK2 ZNF48 PRPF4 ENG CDCA3 CKAP2 EIF2S1 L3HYPDH ARID5B DDX42 SLC9A5 CCDC85C CCL16 S100A14 MTUS1 ING2 MVD NSFL1C ZNF688 GADD45GIP1 HDAC7 FXYD1 NFX1 MPO KXD1 DPH7 EIF3M LLGL2 TRMT61B DAPK2 UBA7 CLCC1 LIPC SEC14L5 GOLGA7B NUDT17 NDUFAF5 TCEAL1 CD40 NACC1 MIS12 VEZF1 C1QTNF1 UBN2 SEC62 SPCS3 TMEM150B NEDD8 DNAJB2 REXO1 ARID4A TBC1D15 LIN9 MARVELD1 XRN2 TBPL1 MTMR4 THOC2 ITGB2 PDAP1 CYP11A1 GAS6 NGFR MUL1 IDO2 TRMT13 POLQ OTUD4 TULP4 PIK3R6 H2BC5 KIF20A TMEM216 SETD5 MT-CYB CEBPD LY86 GNL2 RPS19BP1 PSMB10 SLC22A1 RRP7A EBP RPP21 MAP2K2 APOC3 KNL1 XAF1 DUOXA2 TMEM63B TSPAN4 DGKQ TUBB6 DPP7 NR1H4 PHKG1 ENTPD7 HES2 USP4 KCNC4 KIFC3 BLTP1 MAP7D1 SHBG PHLDA1 DDX25 CLDN5 MECOM PCGF1 CITED4 WDR89 RBPMS PAXIP1 ASIP CDK17 UBE2G1 VIPR2 FAM234B HYLS1 MXRA5 MARCHF9 KLB CMTM3 AP4S1 GPRASP2 TIA1 RXRA QTRT2 FRMPD1 NSUN2 TMEM127 NCBP2AS2 GSTT2 SELENON ACAA1 TBC1D10C GIN1 COLGALT1 ALKBH6 TUBGCP3 TGFBR1 ADAMTS15 NAV2 LRG1 GNAZ PXK SYNE2 WDR46 EGLN2 CAMKK1 ANAPC2 BOD1 VWF ERBB2 MYB PCYOX1L MTHFD1 TSC22D1 MFNG SEMA4A OGDH DBF4 SLC16A13 PDE3B TEFM ANO10 CFAP20 MBD3 ZSCAN29 FBXL12 TOMM5 ZFP57 PTPRC GPX8 ANKRD16 AACS SLTM TAPBPL HPDL PARP14 BLK TOR3A ZFP62 MT-ATP6 CCNL1 CD109 TSSC4 GCLC GTF2H1 CYRIA NIT1 SCAF8 ADGRL2 MKRN2OS PUS10 SPTSSA LGR5 GLMP TAF9 EMP2 TSNAX ZMYND19 NCOR2 NECAP1 MSTO1 MICALL1 SH3PXD2A TRIM21 NXT2 GCH1 STIL STMP1 GPX1 TMEM9 MT-CO1 TMEM88 LEO1 GYPA AGPAT2 WDR11 ANGPT1 TSPAN2 TMC6 WDR70 IFT27 SIRPA QARS1 SYNGAP1 NCAPG GNS SMG9 DGCR6L NAA10 TSNAXIP1 CLDN2 LRRK2 TBC1D25 STAT5B FKBP8 RSKR GPR155 METTL18 ITIH2 TINAGL1 PNRC1 CYP8B1 TBC1D31 EMC6 PLIN5 WDR53 PEBP1 CLTC MLH3 PLEK2 ZBTB35 MAML1 CABP2 CCDC142 RUVBL1 TRIM58 DGAT1 LRATD2 MTARC2 ZFP30 ZRANB3 ACP6 CENPQ ATXN1L MBD4 AMIGO3 MAPRE3 MAGOHB IFFO1 C6orf52 SCML1 SERPINE1 CALR3 PSMC5 UFL1 PDE8A MYMX ZNF318 PLEKHF1 CENPS REV3L BRD7 PPP1R35 TREM2 B4GALT6 KCTD6 AJUBA SIAE SLC30A9 PRKCSH ALDOA RNF208 SH2D3C BAG3 NDUFA11 VNN1 NAGLU PURA MYO19 TFDP2 MAP2K1 NOC2L PLAA YIPF4 ADCK2 TGIF1 CD14 CPNE9 ILDR2 TP53BP1 SPRED2 PKD1 MT-ND6 KIAA0232 RASSF8 APOO CUL5 BCAM POLR1E ADAT1 DNASE1L3 HSPA8 TOE1 GPSM2 BCOR AGBL5 TUBGCP2 COMT ASPG RAP1A VPS50 USP1 MT-ND4L KMT2C HOGA1 SLC35B2 DOK3 SYCE1 FASTKD4 GTF2F1 SLC26A11 HDAC8 RETREG3 RBM48 SIPA1 SIPA1L1 GAK TNFRSF19 PLCD1 MCTP2 DNAJC15 NOSTRIN B3GNT9 GK5 SLC39A10 ERN1 SLC27A3 APH1A RPL6 CEP164 IGFALS PRMT9 HSDL2 OMA1 FLT3LG ATR TBC1D12 FGFR2 CLDN4 IRS1 WDR20 GP5 SIRT1 ZNHIT2 SELENOM MALT1 CHST14 CEP72 SEC61A1 CEP290 APOA5 TTC17 FHIT SCO2 CLN3 RECQL MTA2 SFR1 PEX11B STEAP1 UTP14A TMEM147 PPP1R9B PRRG2 ADGRL4 CASP2 AGTRAP FAM217B TEX10 PNKD NASP TCEA2 APAF1 SNX3 DEF6 TECPR2 CENPB SHQ1 ZNF568 RAB12 TBC1D13 MAP9 SGSM1 RNF6 PHF3 PPAN TXNDC16 NFATC2IP GTPBP1 TNFSF18 MCEE SNAI1 IST1 PCMTD1 TSPAN9 CXCR1 DONSON SHCBP1 SLC15A3 C1QA SH2D5 TSC2 SPEN C1orf53 PROZ MARCKSL1 POLR1G AMMECR1L CCDC97 PIGO ACKR5 TAF2 KLF11 ZNF226 SCARB1 XRCC3 RRS1 GNB3 RAN ANKRD11 CBX5 TNFRSF6B PAK2 ADGRE3 PTBP2 EIF4EBP3 GNA14 DDX56 PKD2 TRMT61A HAT1 TIRAP SREK1IP1 STRN3 TNFRSF17 CNTNAP1 CD44 TTLL5 POLR2K NDUFA3 DDX27 UBA6 HEMGN VTN VPS26A TRMT1 RLF NSL1 CIB1 SNX8 ZNF175 CSKMT CD163 DNAJC11 RAB43 EIF2B2 NTN5 CSRP1 BRD1 HNF4A DKKL1 TUT1 ARL8A RAD50 NAGPA SLC12A6 PEX12 LHPP DOLK WDR33 ODAD3 ZNF414 CDK6 ELF2 ECHDC3 CHD7 CDC42EP5 PPP2R3C STK17A RAD51AP1 ZFHX3 OLFM4 TIMM50 MID1IP1 RBM12B EMILIN1 CCDC51 PPM1D LGALS1 RECQL5 FBXO17 UBALD2 PES1 ACP4 SLC7A8 SPOCK2 CA2 B9D2 SHISA4 SYTL3 PHC2 PQBP1 APBB2 TMEM237 BOP1 EVA1C TECR CERK SPEG ZZZ3 FKRP MT-CO3 CD276 CAD CCN5 CACNA1H CNOT4 ABHD8 WAS R3HDM1 BCL2L12 FLVCR1 MED14 GHITM FDXACB1 RCC1L C1QTNF12 USF3 SERPINA6 MYCBPAP PIGP COQ7 TRIM52 RAB4A IFIT5 METTL1 ERGIC3 NUDT2 DPYS SNPH STAB1 ADAP1 CNKSR1 RANGRF AQP8 PHF19 SEC14L2 PSMD1 NLRX1 COL16A1 OLFML1 ARHGAP4 PET100 CARS1 USP54 SLCO4A1 PCGF6 RHBG SEMA6D CECR2 ARF4 PEG3 MT1E CTNNBL1 UBE2D3 SUMF2 GNL1 MTR ESPL1 SUMO2 PSMC2 CAPSL SHARPIN C4A DOCK4 RND3 UBC HDAC5 PPP1R37 SLX1A ZCCHC2 STK17B RABL6 CENPK MIA3 ORC2 DNAJC1 GSTP1 CFB NOTCH1 NDUFA12 SREBF1 SMARCE1 CTSS MT-ND2 TSN RIOK2 NOD1 XYLT2 TBCD MUTYH CD151 RMC1 TTLL10 UBXN4 OSBPL10 FBXL19 LRRC41 RMI1 KLC1 ACBD6 GEN1 CDK7 FBXL5 KHDRBS1 TIFA TMA16 TRIM34 ARID5A CRY2 ANO8 ADPRS FBXO34 MT-CO2 TAPBP CYB561D2 LENG8 THAP7 TMEM269 ARHGDIG FKBP11 CTU2 C9 TSPYL2 THYN1 SSR4 POLD1 DDX41 NFKBIL1 PDE6D ARHGEF11 TP53BP2 TSKS SMPD2 ZNF23 CCDC107 SLC44A3 TDP1 PMAIP1 ESF1 TGIF2 BIRC2 QPRT MARCHF7 MAP3K21 HSPBP1 SPRY1 URB1 CARNS1 NEURL4 SFXN4 SAMD9 ATXN1 MRPL22 TRAF6 GTF2B DIPK1B PRODH2 SIDT2 CBX3 QRICH2 NUP85 TEAD2 PHF21A TRMU MRM1 RPS6KB2 CYBC1 ADGRE5 TGFB1 ULK2 UFSP2 WDR76 YTHDF2 WDR41 NFKBIZ ARHGEF10 MPZL2 EXOSC5 DUSP11 DDHD1 SNTB1 PIGL GSTM1 HERC3 C8orf88 NCKAP1L TYK2 B3GAT3 UAP1 MAZ NMT2 NR1H3 KNSTRN SMS MDC1 CPNE5 GUK1 NCOA7 USB1 NEGR1 PGAP3 MAN2B1 B3GNT4 TCIM PTGER3 TLR6 GJA4 GTF2H4 BSCL2 METTL9 METAP1D UROS RPS6KA4 PRRC2B BOLA1 ACRBP SNF8 ANGPTL6 IGF2 MRPS25 MGMT CFAP100 SERPIND1 TRAPPC8 SYNC ERG FADS1 GPS1 ATP23 RARS2 USP30 H3-3B CLEC1B SLC29A3 RAB11FIP3 RP9 MT-ND3 NT5DC2 RAB22A SMIM20 NOBOX EI24 CUL4A TMEM65 ZNF853 KIFBP ROS1 TUBB2A GBA1 BEST1 VPS18 FOXK1 SLC43A1 SRRM5 CLN8 FNBP4 WWC2 STRN TAF3 LYAR TASOR2 UNC13D TRAP1 PRAP1 DSP WDR59 EGFL7 MPG LXN MNMIP1 TERF1 UBE2I PCNX4 PHKA2 PTPN3 OSER1 TMEM94 PLEKHA5 UPF3A NOTCH4 S100A16 NFYB METTL22 ZFTRAF1 GRHPR EBF4 TFG HDAC10 FBXO15 ZBED4 ABCA2 IFI30 ITGB7 LARGE1 SLC35E1 CHCHD5 MRPL27 CDC42EP3 PITHD1 NAPB BSG PTTG1IP ST7L NDUFS8 ORC4 PLBD2 HSF1 KLHL20 CHKB CACTIN LY96 PRPF19 MECR RAB13 ISCA2 ZNF358 TRAPPC1 SIL1 FGF2 SMARCD3 DYSF SMIM10L1 SFPQ PTMA KLHDC8A H2AC11 RPS6 KLF6 ABCD3 ITPA EBNA1BP2 PAQR7 MT-ATP8 PRIM1 TRNAU1AP PHLPP1 SERPING1 FMNL1 CATSPERQ METTL3 AP1M1 PCDHGC3 HSD11B1 ATP8A1 PCMTD2 DTL NMRK1 ENSA IRF2BP2 TGFBRAP1 AK8 PRMT7 MTHFD2 SERPINC1 MGLL GPR160 CDA CFAP184 CDK10 PPFIBP2 PRPS2 GLB1 ATRIP TPM4 SMCO4 DGKD ARHGEF7 GTF2E2 OPTN ZNF565 CLCF1 ARL14EP STK31 RNF11 RPAP1 PPP1R14A DNAAF5 PTGES2 NOB1 ST3GAL4 BICRAL THAP4 ACACA LAMB1 CSAD PTPRM CIZ1 THTPA MED23 H1-10 CDC16 VPS9D1 PMPCB SMPD1 GRIP1 SLC37A4 USP33 NUDT22 B9D1 ZDHHC1 SERPINF1 CYFIP1 HSPA1L APOE VAC14 ZNF644 AS3MT MAGT1 CCDC159 JTB CA5A PCNA POLR3H EBPL CLEC1A EXD3 SLC25A40 GFOD1 HYAL3 MTERF1 CENPN BAP1 SH3D19 PMF1 TREML1 EXOC1 DSE PCF11 RBM42 GLYAT

Column: 41598_2021_82156_MOESM4_ESM.xlsx-Tab7-Unnamed_1
Caption: and mapping rates per sample and tissue is reported in Tables S1, S2, and **S3**  Supplementary Table
Genes (148): MBD1 CAMSAP3 IFFO1 WNK4 WDR97 RBMX2 NME4 HSF4 CREB3L3 GLUD1 ARNT ZNF184 LY6G5B MYCBPAP PNPLA6 TNNT3 LTBR ZNF75D ZNF622 WFDC2 MAEL HSF1 FOXN3 TREM2 ZNF420 CFD CYB561A3 PRR5 MAN2B1 TMC4 PTPRCAP CARS2 CXXC1 USE1 CCDC159 SSRP1 H2BC21 NTN5 NR4A1 MZT2B ERG ZFP69 ZNF484 RSPH10B ZNF419 DTNB TSHZ1 G6PC3 PLCD1 APOC3 RCE1 ZKSCAN2 TONSL MEI1 MYRF KHSRP ZNF394 ZNF639 ZNF516 GMPPA CYP8B1 IRF2 YJU2B FAM193B ZNF175 DHRS7B ZNF383 F11 QRICH2 BGLAP EBF4 NDUFS8 TREX1 LSP1 FYRD1 PLIN5 AGER TSHZ2 THAP11 SOX15 NOP2 E2F7 DHRS11 NFIC ZNF276 NRF1 RRP1B SLC67A1 SLC51B MOSPD3 MLXIPL TP53 ZNF503 NR2F2 C4A ALG3 SCNM1 NUPR1 ETV1 ECM1 TCF7 PATZ1 ZNF385B ZNF317 GON4L RCN1 NHERF2 FAM229A NR5A1 RARB ZSCAN29 IGSF8 KLF11 ELF3 HMGB2 MFAP2 SMPD2 HSD17B14 PAX8 PKN3 CENPS CCRL2 DNM1 KEL GBA3 LIN7B ZHX1 ENTPD8 LHX6 SLC16A11 ZNF384 CSRNP1 RFX5 F7 HDAC10 HEYL AKAP8L OXT DEDD2 CNBP HSF2 SLC75A1 SEPTIN4 PLVAP IFITM5 MEF2D INHBE ZNF454

Column: 41598_2021_82156_MOESM3_ESM.xlsx-Tab2-Unnamed_1
Caption: sequencing throughput and mapping rates per sample and tissue is reported in Tables S1, **S2**  Supplementary Table
Genes (24): CXCL14 AFP SLC13A4 WNT11 ACTC1 MYL4 AHSG WFIKKN2 PLAC9 ANPEP OTOR GLT8D2 TF FAP COL6A1 P4HA3 MYL11 MYH3 ALB MFAP4 COPZ2 COL8A1 ALAS2 HSPA1A

Column: 41598_2021_82156_MOESM3_ESM.xlsx-Tab3-Unnamed_1
Caption: sequencing throughput and mapping rates per sample and tissue is reported in Tables S1, **S2**  Supplementary Table
Genes (97): POU3F3 FOXG1 SRRM3 FGFBP3 ELAVL4 INSM1 NRXN1 OLFM3 OTP VXN ELAVL3 NEUROD6 TBR1 RIMS4 DRD2 CPLX2 DMRTA2 CELF5 OTX1 JPH3 GPR26 SCRT1 FAM181A SLC32A1 MYT1 FSTL5 GRIK3 SCG2 GAD1 TLCD3B TMEM179 OTX2 CLVS1 HES5 BARHL2 DISP2 PAK5 ST18 PPP2R2C CBLN1 STMN3 LMO3 VSTM2B UNC5A NR2E1 KCTD4 FEZF1 DRAXIN ZIC4 LY6H SLC12A5 RASGRF1 NHLH2 NKX2-1 SST ZDHHC22 FEZF2 NEUROD1 FOXN4 NEUROG2 ATP1A3 SEZ6 RELL2 RFX4 SALL3 VSTM2A KRT222 GPR12 CLVS2 GLRA2 KCNJ9 UNC79 GPR22 GABRG2 SRRM4 WNT7A POU3F2 JAKMIP1 LHX1 ECEL1 KCNC1 DIRAS1 SIX3 KCNK10 SLC4A10 ASPHD1 SLC17A6 LHX5 GRIN1 RTP5 PAX6 EOMES NEUROD2 MARCHF4 SLC1A6 KCNQ2 ASCL1

Column: 41598_2021_82156_MOESM3_ESM.xlsx-Tab5-Unnamed_1
Caption: sequencing throughput and mapping rates per sample and tissue is reported in Tables S1, **S2**  Supplementary Table
Genes (86): ID2 CSRNP1 NFYC DLX4 HOXC8 ZNF397 MSC ZNF502 HOXC5 NFKB2 NEUROG1 PURA HINFP GATA5 PHB1 ETV1 GTF2IRD1 TEF GATA1 IKZF5 SMARCA1 TFE3 ZNF628 CEBPG ELF5 PAX9 ZNF207 ZNF142 ZNF358 SPIC THAP4 ZNF404 SNAI3 ID1 CDIP1 ZNF572 NKX2-1 ZNF568 YBX2 RXRG ZNF16 NR1H4 ZNF569 CEBPE ZNF395 HOXA6 ZNF280B SSRP1 TFCP2 THAP6 ETS2 THAP5 NR1I2 ZNF793 GRHL3 ZNF423 RELA NR0B2 FOXS1 KLF4 DNAJC2 HOXC13 PLEK ZNF408 USF2 PRDM6 TCF21 TCF25 SNAI2 ZFP36L1 HMX1 SOX9 SLC2A4RG HOXD10 ASCL2 KLF7 GABPA ZNFX1 TWIST1 ZNF787 ZNF32 ARID4A ZNF507 PAWR FOXP4 GLIS2

Column: 41598_2021_82156_MOESM3_ESM.xlsx-Tab7-Unnamed_1
Caption: sequencing throughput and mapping rates per sample and tissue is reported in Tables S1, **S2**  Supplementary Table
Genes (69): ID1 P4HA3 COL6A1 HSPA1A ZNF358 ARID4A THAP5 RELA ZNF572 ZNF507 GTF2IRD1 ID2 WFIKKN2 TFE3 ANPEP ZNF569 ZNF628 CXCL14 ZNF16 AHSG ETV1 NFKB2 ZNF502 ACTC1 ZNF142 TCF25 ETS2 PRDM6 MYL4 ALB GLIS2 TWIST1 ZNF404 SNAI2 CDIP1 ZNF207 CEBPG SLC13A4 FOXP4 THAP4 HINFP ZNF408 COPZ2 ZNF280B ZNF397 SSRP1 ZNF793 MYH3 MFAP4 DNAJC2 KLF4 PHB1 NKX2-1 SLC2A4RG RXRG ALAS2 PURA FOXS1 COL8A1 NFYC PLEK ZNF395 SMARCA1 OTOR AFP THAP6 NEUROG1 GABPA IKZF5
